Paper: PMC11971587
Gene lists read by software from the paper's tables and supplementary files (Rummagene). Names were converted to human gene symbols, whatever the organism studied; row order is not kept.

Column: JGC4-34-0.nxml-TABLE_1-Gene
Genes (30): BRAF, CBL, CDKL5, CHD7, COL1A1, COL1A2, FGFR2, FGFR3, HDAC8, HRAS, JAG1, KRAS, MAP2K1, MAP2K2, MECP2, NIPBL, NRAS, NSD1, PTPN11, RAD21, RAF1, RIT1, SHOC2, SMC1A, SMC3, SOS1, SOS2, SYNGAP1, TSC1, TSC2
